Source: Rummagene, which extracts columns of genes from supplementary tables. Genes are given as human symbols even where the study used another organism, and not in the table's order.

Genes (18): RPS24 RPS15 RPS23 RPS16 FAU RPS26 PSMD1 RPS27 RPS19 RPS17 RPS29 RPS25 RPS20 RPS21 RPS13 RPS28 RPS5 RPS18
Column: 41598_2024_82061_MOESM1_ESM.docx-0-

Paper: PMC11681045
